Source: Rummagene, which extracts columns of genes from supplementary tables. Genes are given as human symbols even where the study used another organism, and not in the table's order.

Genes (13): CD1E, CLIC6, CXCL1, DCC, FFAR4, GREM1, HK2, KRT2, LRRC10, MS4A2, SLC22A7, SLC30A8, VWC2L
Column: 12887_2022_3664_MOESM2_ESM.xlsx-GO-enrich-Unnamed_8
Caption: Due to the potentially important role of the ceRNA network in NEC, the **2**  Additional file 2. Detailed GO and KEGG functional results of core genes in NEC

Genes (200): ACKR3, ADM, ADORA2B, AK4, AKAP12, ALDOA, ALDOB, ALDOC, AMPD3, ANGPTL4, ANKZF1, ANXA2, ATF3, ATP7A, B3GALT6, B4GALNT2, BCAN, BCL2, BGN, BHLHE40, BNIP3L, BRS3, BTG1, CA12, CASP6, CAV1, CAVIN1, CAVIN3, CCN1, CCN2, CCN5, CCNG2, CDKN1A, CDKN1B, CDKN1C, CHST2, CHST3, CITED2, COL5A1, CP, CSRP2, CXCR4, DCN, DDIT3, DDIT4, DPYSL4, DTNA, DUSP1, EDN2, EFNA1, EFNA3, EGFR, ENO1, ENO2, ENO3, ERO1A, ERRFI1, ETS1, EXT1, F3, FAM162A, FBP1, FOS, FOSL2, FOXO3, GAA, GALK1, GAPDH, GAPDHS, GBE1, GCK, GCNT2, GLRX, GPC1, GPC3, GPC4, GPI, GRHPR, GYS1, HACL2, HAS1, HDLBP, HEXA, HK1, HK2, HMOX1, HOXB9, HS3ST1, HSPA5, IDS, IER3, IGFBP1, IGFBP3, IL6, INHA, IRS2, ISG20, JMJD6, JUN, KDELR3, KDM3A, KIF5A, KLF6, KLF7, KLHL24, LALBA, LARGE1, LDHA, LDHC, LOX, LXN, MAFF, MAP3K1, MIF, MT1E, MT2A, MXI1, MYH9, NAGK, NCAN, NDRG1, NDST1, NDST2, NEDD4L, NFIL3, NOCT, NR3C1, P4HA1, P4HA2, PAM, PCK1, PDGFB, PDK1, PDK3, PFKFB3, PFKL, PFKP, PGAM2, PGF, PGK1, PGM1, PGM2, PHKG1, PIM1, PKLR, PKP1, PLAC8, PLAUR, PLIN2, PNRC1, PPARGC1A, PPFIA4, PPP1R15A, PPP1R3C, PRDX5, PRKCA, PYGM, RBPJ, RORA, RRAGD, S100A4, SAP30, SCARB1, SDC2, SDC3, SDC4, SELENBP1, SERPINE1, SIAH2, SLC25A1, SLC2A1, SLC2A3, SLC2A5, SLC37A4, SLC6A6, SRPX, STBD1, STC1, STC2, SULT2B1, TES, TGFB3, TGFBI, TGM2, TIPARP, TKTL1, TMEM45A, TNFAIP3, TPBG, TPD52, TPI1, TPST2, UGP2, VEGFA, VHL, VLDLR, WSB1, XPNPEP1, ZFP36, ZNF292
Column: 12887_2022_3664_MOESM3_ESM.xlsx-hypoxia-related_genes-Table_S3_All_genes_in_hypoxia_gene_set_and_carbohydrate_metabolism_gene_set
Caption: genes and carbohydrate metabolism gene set (286 genes) were downloaded from MSigDB database (Table S**3**)  Additional file 3. All genes in hypoxia gene set and carbohydrate metabolism gene set

Genes (285): AAAS, ABCC5, ACAN, ADPGK, AGL, AGRN, AKR1A1, AKR1B1, ALDH1A1, ALDOA, ALDOB, ALDOC, AMY1A, AMY2A, AMY2B, ARSB, B3GALT6, B3GAT1, B3GAT2, B3GAT3, B3GNT2, B3GNT3, B3GNT4, B3GNT7, B4GALT1, B4GALT2, B4GALT3, B4GALT4, B4GALT5, B4GALT6, B4GALT7, BCAN, BGN, BPGM, CALM1, CD44, CEMIP, CHIA, CHIT1, CHPF, CHPF2, CHST1, CHST11, CHST12, CHST13, CHST14, CHST15, CHST2, CHST3, CHST5, CHST6, CHST7, CHST9, CHSY1, CHSY3, CRYL1, CSGALNACT1, CSGALNACT2, CSPG4, CSPG5, DCN, DCXR, DDI2, DERA, DSE, DSEL, ENO1, ENO2, ENO3, EPM2A, EXT1, EXT2, FBP1, FBP2, FGF21, FMOD, G6PC1, G6PC2, G6PC3, G6PD, GAA, GALE, GALK1, GALNS, GALT, GAPDH, GAPDHS, GBE1, GCK, GCKR, GLB1, GLB1L, GLCE, GLYCTK, GNPDA1, GNPDA2, GNS, GOT1, GOT2, GPC1, GPC2, GPC3, GPC4, GPC5, GPC6, GPI, GUSB, GYG1, GYG2, GYS1, GYS2, HAS1, HAS2, HAS3, HEXA, HEXB, HGSNAT, HK1, HK2, HK3, HMMR, HPSE, HPSE2, HS2ST1, HS3ST1, HS3ST2, HS3ST3A1, HS3ST3B1, HS3ST4, HS3ST5, HS3ST6, HS6ST1, HS6ST2, HS6ST3, HSPG2, HYAL1, HYAL2, HYAL3, IDS, IDUA, KERA, KHK, LALBA, LCT, LUM, LYVE1, MAN2B1, MAN2B2, MAN2C1, MANBA, MDH1, MDH2, MGAM, NAGLU, NCAN, NDST1, NDST2, NDST3, NDST4, NHLRC1, NUP107, NUP133, NUP153, NUP155, NUP160, NUP188, NUP205, NUP210, NUP214, NUP35, NUP37, NUP42, NUP43, NUP50, NUP54, NUP58, NUP62, NUP85, NUP88, NUP93, NUP98, OGN, OMD, PAPSS1, PAPSS2, PC, PCK1, PCK2, PFKFB1, PFKFB2, PFKFB3, PFKFB4, PFKL, PFKM, PFKP, PGAM1, PGAM2, PGD, PGK1, PGK2, PGLS, PGM1, PGM2, PHKA1, PHKA2, PHKB, PHKG1, PHKG2, PKLR, POM121, POM121C, PPP1R3C, PPP2CA, PPP2CB, PPP2R1A, PPP2R1B, PPP2R5D, PRELP, PRKACA, PRKACB, PRKACG, PRPS1, PRPS1L1, PRPS2, PYGB, PYGL, PYGM, RAE1, RANBP2, RPE, RPIA, RPS27A, SDC1, SDC2, SDC3, SDC4, SEH1L, SGSH, SI, SLC25A1, SLC25A10, SLC25A11, SLC25A12, SLC25A13, SLC26A1, SLC26A2, SLC2A1, SLC2A14, SLC2A2, SLC2A3, SLC2A4, SLC2A5, SLC35B2, SLC35B3, SLC35D2, SLC37A4, SLC45A3, SLC5A1, SLC5A10, SLC5A2, SLC5A3, SLC5A4, SLC5A9, SLC9A1, SORD, ST3GAL1, ST3GAL2, ST3GAL3, ST3GAL4, ST3GAL6, STAB2, TALDO1, TKT, TPI1, TPR, TREH, UBA52, UBB, UBC, UGP2, UST, VCAN, XYLB, XYLT1, XYLT2
Column: 12887_2022_3664_MOESM3_ESM.xlsx-Carbohydrate_genes-The_gene_sets_of_Carbohydrate_super_pathways_surveyed
Caption: genes and carbohydrate metabolism gene set (286 genes) were downloaded from MSigDB database (Table S**3**)  Additional file 3. All genes in hypoxia gene set and carbohydrate metabolism gene set

Paper: PMC9597967
